Paper: PMC7195860
Gene lists read by software from the paper's tables and supplementary files (Rummagene). Names were converted to human gene symbols, whatever the organism studied; row order is not kept.

Column: NIHMS1569015-supplement-2.xlsx-Fig3A-Unnamed_1; NIHMS1569015-supplement-2.xlsx-Fig3A-Unnamed_2
Caption: this analysis are from Taggart and Li (2018) and McShane et al. (2016) (see **Table S2**)
Genes (67): RPS23 RPL37A RPLP1 RPL9 RPL6 RPS18 PSMC5 RPL18A RPL7A RPS11 RPS2 PSMD2 RPL8 RPS6 RPL35A RPL28 PSMC6 RPL21 RPL27 RPL13A RPL23 RPS13 RPL5 PSMB2 PSMD14 RPS14 PSMD12 PSMB4 RPS3A PSMD11 PSMC2 PSMC4 PSMB1 RPLP0 PSMD8 RPS29 RPL36 RPL27A PSMD10 PSMB3 RPL18 RPL30 RPL15 RPL12 RPS8 PSMA6 RPS7 RPL24 PSMD13 PSMD7 RPL13 PSMD6 PSMA5 PSMD3 RPL4 RPL10A RPLP2 RPS16 PSMC1 PSMC3 RPL32 RPL35 RPL11 PSMA4 RPS12 PSMD5 RPS9

Column: NIHMS1569015-supplement-2.xlsx-Fig3B-Unnamed_1
Caption: this analysis are from Taggart and Li (2018) and McShane et al. (2016) (see **Table S2**)
Genes (400): KIF4A MSH2 RBBP7 PABPC1 TGM2 PSMD14 CCT8 TGFB1 PSMD10 NOP56 IGF2BP3 PSMD7 PSMC5 LMNB1 RPLP2 PSMB2 MRPS14 HSPA5 RPS18 SAP30 YBX1 PSMD5 PSMC4 HSPA9 MRPS34 SF3A2 PSMB3 GPS2 PSMC3 SRSF9 MRPS6 CCT5 RPS3A GTF2E2 MRPS9 SAP18 POLB STT3B RBM28 H2BC21 RPN1 RPS13 TRIM28 PSMB1 GAPDH NONO RPL5 TFIP11 CDC40 COXFA4 SRSF2 PSMD6 ILF2 EIF3G BRIX1 COPS3 EIF4A3 THOC3 PRPF3 CCT3 FBL MRPL38 COPS8 MRPS25 DAD1 XAB2 IGF2R MRPL43 YY1 RPL9 MRPS18B MRPL37 RPL24 CBX3 MRPS18A AP3M1 MRPL49 MCM5 SMC4 EIF3A PFDN5 CCT4 MTA2 NCBP1 CPSF2 MRPL45 PFDN4 SRSF3 SUPT16H BCAS2 EIF3M TOP1 RSF1 DHX15 RPL15 LMNA SKIC8 SNRNP40 RPL7A DYNLL1 RB1 MSH6 SNRPC POLR2E SMC1A TEX10 RPLP1 C1QBP PSMC6 HDAC2 CUL4A NUP37 TLE1 HSP90AB1 PRPF31 CTBP2 RPL10A MRPL17 SF3A3 RPL6 NUP160 PSMC1 MRPL47 INTS4 CBX4 TXNL4A PRPF8 RPS8 EPRS1 CDC37 PPIL3 ITGA5 SSB PARP1 NDUFS8 NUP98 EIF3C NUP133 CPSF3 RPL13A RPL13 CTNNBL1 PSMC2 INTS1 DDX39B CD2BP2 MCM2 SMC3 EIF3K SKIC3 SNRPA POLR2G DRAP1 RPL21 RCOR1 IK EIF3I SNRPD2 ALYREF DNTTIP2 GTF2B RPL30 PLAUR EIF3F NDUFS2 SMARCC1 GATAD2B RFC2 RPS14 WDR11 MRPL28 SHCBP1 RBM25 RPL18A SNRPB2 RPS29 CALR KIF11 STT3A TCP1 RBM22 SDHA SNRPG TUFM RUVBL2 AP3S1 CUL1 SF3A1 RPL35A PSMD11 MOV10 ASH2L PFDN2 DDB1 RPL32 EFTUD2 IDH3G SMNDC1 H1-10 PFDN6 GTF2F1 LSM4 ANAPC1 SNRPD1 GTF2F2 NUP85 POLE3 NUP107 COPS7A NPM1 POLR2D STAG1 RPL4 HSPD1 WTAP CENPB MBD3 HNRNPA1 SNRPA1 PSME2 NDUFV2 SF3B3 DDX23 DPY30 HSPA4 SNW1 NDUFS5 MRPL11 NDUFS4 HSPA1A RPL8 RPS2 BAZ1A RPS12 USP39 DYNC1H1 EIF3L MRPL46 RSL1D1 NCAPD2 MRPL13 PRP4K NDUFS1 NDUFAB1 VCP NDUFA12 DDX5 BUD31 ITCH MCM7 NUDT21 IKBKB RPS9 RPLP0 RPS6 SFPQ LSM2 IQGAP1 RPL18 PRPF40A DHX9 MRPS31 ATM CCT2 PSMD12 THOC6 VBP1 H4C1 TAF9 MRPS5 LYAR SMAD4 MCM4 SIN3A MRPL41 ACTB RPL37A SNRNP200 RACGAP1 SYMPK PRPF6 ANAPC5 ITGB5 RAD21 MRPL44 EIF3D BLM MNAT1 NDUFS7 POLR2I DDX20 WBP11 EIF3J RUVBL1 PLRG1 IDH3A SRP14 DEK RPL11 SUPT6H EMD MRPL50 MRPS2 DYNC1LI1 PSMD3 EEF1A1 MRPL14 MRPS35 SRRM1 PSMD8 RPS16 SRSF5 SF3B4 DDX3X MRPL24 PPIE ERCC3 RPL28 MRPL19 RPL12 THOC5 RPN2 RAN HDAC1 NCAPG NUP93 LIG3 PSMA5 DHX8 PSMA4 MRPL15 PFDN1 NUP43 RPS7 RPL36 MRPL3 RBX1 INTS3 TUBG1 NDUFA6 CANX THOC2 NOP58 MCM6 DHX38 PWP1 AFG3L2 RPS23 COPS5 PRPF19 ANAPC7 SNRPF RPL27 H3C1 NDUFV1 SMC2 MRPL4 CDC5L SRSF6 NUCLEOLIN NDUFA5 RPL27A SMARCD2 SART1 MRPS33 DHX16 SF3B1 SKIC2 HTATSF1 EIF3E POLR2A MRPS7 SRRM2 CWC22 SLC25A5 PSME1 RPL23 PSMD2 SRSF1 PSMD13 EEF2 SSRP1 TBL1XR1 MRPS12 LSM7 RPS11 RPL35 RING1 SNRPE HSPA8 SMARCA5 COPS4 SMU1 PSMA6 ACTL6A H2BC14 PSMB4 CHUK DNAJC8 BAZ1B

Column: NIHMS1569015-supplement-1.xlsx-Fig2-Unnamed_1
Caption: this analysis are from McShane et al. (2016) and complex definitions from CORUM (see **Table S1**)
Genes (179): H1-10 RPS14 RPS8 CCT6A RPL15 ATP5PO NDUFS1 SMARCE1 RPS16 NCOR2 RPS7 RPL35A CD151 MRPS14 HADHB RPL17 CNOT9 EIF3I RPL23 RPL28 MRPL24 ITGAV MYL6 TUBGCP2 IGF2R MRPS2 PSMB4 RPS25 NDUFA12 RPL24 ATP1B1 AP3M1 RPL5 CCT3 RPS6 MRPL37 RPS19 HDAC1 SDHA NUP85 RPS21 SUCLA2 NCKAP1 RPL13 EXOSC9 WASHC4 ITGA5 SMARCA4 RBM7 ANAPC5 PRKDC RPS18 MRPL49 FN1 MRPL17 DDX42 RPL7A GNAS PSMA1 MCM3 RPL18A RPL6 ITGA2 CHCHD3 MRPL28 RPL27 MSH6 MRPL3 ATP5PD PRPF40A SMARCA5 NDUFA6 H4C1 NOP58 RPL37A PHB2 SNRPB ESYT1 PLAUR THOC2 COPS6 GPS2 SMC4 CD9 GEMIN4 WDR11 MCM4 CTNNBL1 CCT7 RPS24 SKIC3 PIGT NDUFS8 RPL35 MRPS7 RPL11 DIAPH1 RPL9 TEX10 RAD50 NCAPD2 DLG1 NDUFS2 SNU13 KDM1A RPS11 RPS13 RPS20 HDAC2 RPL14 RPL30 RPL19 DDB1 AHR MCM5 FLOT1 RPL10 CD44 CDC5L RPL29 RPL36 MRPL19 INTS4 AP1M1 MRPL13 RPL27A PSMA5 NDUFV2 IK BAG6 DRAP1 RPS5 AMOTL2 LIG3 PSMB1 IDH3B SUCLG2 ATP5F1C MRPL4 POLR2A RNPS1 ATP5F1B RPL21 ITGA3 RPS3A RPL3 RPS15A HNRNPA3 RPS4X PIK3R4 RPL4 PSMD14 RPL10A NCAPG POLR2E NRP1 DAD1 MRPL14 HEXB PPP3R1 ATP5F1D ARPC5 STT3A DAP3 MCM7 EIF3F PFDN5 CCT5 RPL32 ATP5PF SMARCC1 PSMC5 RPL8 RPS28 DYNC1H1 ERCC3 RPS2 RPS3 INTS3
